Gene lists read by software from the paper's tables and supplementary files (Rummagene). Names were converted to human gene symbols, whatever the organism studied; row order is not kept.

Genes (9): C1R, C1S, C2, C3, C6, C7, CFB, DST, TCF20
Column: cmh-2024-0229-Supplementary-Fig-9.pdf-0-Unnamed_0

Genes (10): C1R, C1RL, C1S, C3, C4BPA, C5AR1, C6, C7, CD59, SERPING1
Column: cmh-2024-0229-Supplementary-Fig-9.pdf-0-Unnamed_1

Genes (22): C4BPB, C8A, C8B, C8G, C9, CD46, CD55, CFH, CFHR1, CFHR2, CFHR3, CFHR4, CFHR5, CFI, CLU, CR1, CSMD1, F2, MASP1, MASP2, MBL2, VTN
Column: cmh-2024-0229-Supplementary-Fig-9.pdf-2-C5

Genes (47): C1QA, C1QB, C1QTNF3, C1QTNF5, C1R, C1S, C2, C3, C3AR1, C4BPA, C4BPB, C5, C5AR1, C5AR2, C6, C7, C8A, C8B, C8G, C9, CD46, CD55, CD59, CD93, CFH, CFHR2, CFHR5, CFP, CLU, COLEC10, COLEC11, CR1L, CR2, CSMD1, CSMD2, CSMD3, ELANE, F2, FCN3, ITGAM, ITGAX, ITGB2, MASP1, MASP2, MBL2, SERPING1, VSIG4
Column: cmh-2024-0229-Supplementary-Table-2.xlsx-DMPs-Unnamed_2

Paper: PMC11540403
